Paper: PMC10154342
Gene lists read by software from the paper's tables and supplementary files (Rummagene). Names were converted to human gene symbols, whatever the organism studied; row order is not kept.

Column: 41418_2023_1141_MOESM3_ESM.xlsx-TF_BS_minus_250uM-Term
Caption: 152 down- and 416 upregulated genes in HU-treated cells (Fig. 6A and Tables S13A1, **S13A2**)  Suplementary data table S13.2
Genes (80): TCF3 PAX2 HOXA3 IRF7 MECOM BPTF NR6A1 SRF TBP STAT1 SOAT1 PLXNA2 PBX1 CEBPA CDC5L MYB PPARG CCDC6 AHR MSX1 PPARA FOXD3 NFE2L1 ATF6 STAT3 SOX9 FOXC1 IRF1 PAX4 FOXI1 HSF2 POU3F2 LHX3 ARID5B NFIL3 STAT5A HLF HSF1 FOXD1 ZIC1 CEBPB GFI1 BACH2 RFX1 STAT5B DDIT3 IRF2 GATA6 FOXO3 GATA2 FOXO1 FOXQ1 FOXF2 EN1 JUN POU6F1 RUNX1 VSX2 EGR4 NFE2 YY1 PAX6 GATA3 SRY BACH1 ZBTB6 FOXA2 PAX5 GATA1 FOXO4 FOXL1 IKZF1 NF1 MEIS1 NKX3-1 MEF2A FOXJ2 SOX5 ZIC3 HNF1A

Column: 41418_2023_1141_MOESM4_ESM.xlsx-TF_BS_plus_250uM_3-Term
Caption: and 416 upregulated genes in HU-treated cells (Fig. 6A and Tables S13A1, S13A2, and **S13A3**)  Suplementary data table S13.3
Genes (27): PAX5 AHR GTF3A NFE2 GATA2 KLF12 JUN MAX MYOD1 NF1 BACH1 MYB REPIN1 ZIC3 RREB1 TP53 NFE2L1 PATZ1 TCF3 MZF1 PAX2 BACH2 EGR4 REST MYCN SP1 HMX1

Column: 41418_2023_1141_MOESM2_ESM.xlsx-Plan1-Upregulated_Genes
Caption: identified 152 down- and 416 upregulated genes in HU-treated cells (Fig. 6A and Tables **S13A1**)  Suplementary data table S13.1
Genes (314): TNNC1 CERS1 SLC52A1 SFN PLD6 PRTFDC1 ZNF157 DDB2 GPR68 ANGPTL4 GDNF CORO2A DISP2 ARHGAP45 IFI30 SUSD3 P2RX5 SLAMF8 STRA6 GDF15 NOG EXTL1 PRSS3 NR0B1 QPCT NSG1 LGALS7 CMKLR1 INKA2 CD14 TSPAN10 IL4I1 FBXL16 PLAU EPOP PDE2A ITGB2 ISYNA1 BTG2 NFKBIE IFITM1 SRGN CCR10 GPR162 PTPRU KCNN4 MAFF NT5M SPP1 PAMR1 MYOZ3 CIMAP1D RHBDF2 CNIH3 PREX1 TMT1A CDKN1A SEMA3B HPCAL1 TENT5C MT1F H2AC19 VGF SPIRE2 VWCE GRIN3B GGTLC2 GAL UCN2 MFSD2A ZMYND12 SAT1 SPAG4 FCHO1 ANXA8L1 E2F7 CDCP1 MALL MRGPRG FOXQ1 SOD2 FMOD DNAJA4 PKIA IGFBP2 RELB ABCC6 PLPP2 NRG1 BIRC3 GGT5 RAC2 SVIL MGP GALNT14 KANK4 F12 TUBB3 BEX2 CYSRT1 TSPAN11 SPR H4C12 HAAO SPINT2 GAD1 TCEA3 TRIM47 CEND1 GGTLC1 LAGE3 TGM2 SQSTM1 EFNB1 CCDC177 H4C6 PRSS2 GJB5 ARSI CHST15 PODXL DPT TLCD1 ZNF185 FDXR ABCA7 ADRA2C PTGDS ICAM1 UCHL1 ADRB2 JCHAIN GRB14 IL11 NECTIN4 COXFA4L3 ENO3 PMEL CCL2 NUMB TM4SF1 MELTF AMPD3 TNFRSF14 CCL26 FABP3 SCG5 MT1A DDIT4L MT1E H4C11 H2AC7 ASPA AFAP1L1 NFKBIA ATP6V1G2 CPEB1 RDH5 CLIC3 LRRC15 PCNA NOS3 NEDD4L VAMP8 CPNE7 GDF1 NFE2 OBSL1 TYMS CITED4 DENND2D PLTP GCHFR SGCA TMEM158 CXCL14 H2AC21 IL1B SELENOP RAMP1 XDH DOK7 FAIM2 RRAD COG4 CPE PLEKHA6 PHYHD1 F10 MT1X RASSF4 MAFB NDRG2 TUBA4A CTSH CD70 CCK STMN3 PROCR RASD1 PTPN22 TSPAN13 CLGN H4C15 KCNS3 IL6 SLC24A3 CHADL EEF1A2 TNFRSF10C HIP1R ADSS1 CGA CD82 KCNJ18 GSTO2 DCLK1 TMEM97 ADAM8 PDE6G SULF2 APOBEC3C ACP5 CAMK1G RIMBP3 MAP6 PADI2 MX1 NOTCH4 LAMA4 PRKCZ KDELR3 BDKRB1 LY6K TEK MT1B HBEGF GBP2 TMEM52 AREG LNX1 EVI2A THBD NFIX HAS2 MMP11 PGF MT2A NPC2 LYPD1 BCL2L10 ARHGAP22 PAFAH1B3 PKP3 IL21R FAM43B HTR2A REEP2 PLA2G4C DUSP26 LYNX1 GSTM5 DHRS2 RFLNA PLK3 DPYSL4 FBXO2 MX2 G0S2 LYPD6B CDH15 KRT17 C3 PLAT PFKFB4 INPP5D SPINK1 PPP1R3G ITGA7 PLEKHB1 RIPK4 IL17D OCIAD2 APOC1 MLPH MEI1 NUDT14 GMFG ABCC3 B4GALNT1 TP53I3 LY6D ANTXR1 JUP TFPI2 KCNJ12 TNNT1 KCNS1 P2RY2 HMGA2 CYP3A7 RIPOR3 MEDAG SMCO2 RHCE RGS2 ID3 CARD16 ICAM2 LAPTM5 FBLN1 FEZ1 H1-0 CFAP144

Column: 41418_2023_1141_MOESM2_ESM.xlsx-Plan1-Downregulated_Genes
Caption: identified 152 down- and 416 upregulated genes in HU-treated cells (Fig. 6A and Tables **S13A1**)  Suplementary data table S13.1
Genes (135): GBP1 COL12A1 TRPC4 SEMA3D PXDN TOP2B PSIP1 C10orf105 MCM6 ASNS NTN4 SAP30 SIPA1L2 SGTB RNF150 HCN1 FBN1 TNFRSF21 MAP2K6 RHOBTB3 USP9X B3GALT2 DIPK1A KLF9 GLCCI1 ADAMTS1 RHOBTB1 VPS13B ZNF573 WNT5A TMX3 NAV3 TGFB1I1 DKK2 SCAF11 MKX LMNB1 ZBTB20 MME NDC80 WASF1 ANO6 COL8A1 SCRG1 LURAP1L ATF7IP PAWR LBR HNRNPA0 ZFHX4 DDAH1 ATP11C KNL1 EFR3A SGCD NID2 COL5A2 POU2F1 IRS1 HECA SYNPO2 CEP55 DIAPH3 DEK NQO1 EFNB2 SLC7A11 SNX18 VGLL3 SMC4 ASPM ALCAM PTPN13 GJA1 SVEP1 H3C2 RUNX2 FSTL1 ZNF808 H1-5 CYP1B1 NUSAP1 PSG3 PBK ZNF75A PLPP3 BUB1B PSG9 FANCM LUM DEPDC1 HMGB2 KIF11 SEMA3A TUFT1 MARCKS MEIS2 CCDC85A MBD2 ACTA2 ZFHX3 F3 HNRNPM TRAF5 KIF23 LIMA1 SEMA3C ARL4C ADAMTS5 SAPCD2 TTC39C H3C7 CDC45 ZDHHC2 H3C15 CPD MTCL1 TSC22D2 VASN SPC25 DIO2 MID1 LAMA2 FGF1 ITGB8 CMSS1 CDCA8 CCDC88A TEAD1 SEMA5A HJURP AFF3 B3GALT4 CENPE PRKACB
